Source: Rummagene, which extracts columns of genes from supplementary tables. Genes are given as human symbols even where the study used another organism, and not in the table's order.

Genes (13): ANPEP CDH22 COX7B DCTN3 EGR2 FNDC3A HCK IFNA10 KCNT2 KDELR1 LAMB3 TAP1 WARS1
Column: EMS117977-supplement-Supplementary_Data2.xlsx-24_selected_GeneSets_Fig_5a-Unnamed_69
Caption: run the final BubbleMap analysis, we used a total of 24 selected gene sets (**Supplementary Data 2**)

Genes (13): AGPAT1 ANXA1 BPGM CCL19 COX7A1 FCGR1A FRMD4A IFNA13 NKX2-3 PSME1 SOCS3 TAP2 UBXN7
Column: EMS117977-supplement-Supplementary_Data2.xlsx-24_selected_GeneSets_Fig_5a-Unnamed_70
Caption: run the final BubbleMap analysis, we used a total of 24 selected gene sets (**Supplementary Data 2**)

Genes (11): ANXA3 CIITA COG3 COX7A2 CRTAM HLA-A ICAM1 IFNA14 ISG20 RAC3 SLC2A6
Column: EMS117977-supplement-Supplementary_Data2.xlsx-24_selected_GeneSets_Fig_5a-Unnamed_71
Caption: run the final BubbleMap analysis, we used a total of 24 selected gene sets (**Supplementary Data 2**)

Genes (12): APH1B C10orf88 COX6C GALC IFNA16 IRF2 MX1 PTGER4 RAP2C S100A8 SEC24C UBA52
Column: EMS117977-supplement-Supplementary_Data2.xlsx-24_selected_GeneSets_Fig_5a-Unnamed_72
Caption: run the final BubbleMap analysis, we used a total of 24 selected gene sets (**Supplementary Data 2**)

Genes (11): BLTP1 CALR COX17 DUSP5 EGR1 MAPK3 MR1 OASL PLA1A TP53 TRIM14
Column: EMS117977-supplement-Supplementary_Data2.xlsx-24_selected_GeneSets_Fig_5a-Unnamed_73
Caption: run the final BubbleMap analysis, we used a total of 24 selected gene sets (**Supplementary Data 2**)

Genes (13): ANO9 APOBEC2 ATP5F1B CD36 FCGR1A FGG GNB1 HSPH1 NCF2 PES1 RAC1 SEC61A1 SERPINB2
Column: EMS117977-supplement-Supplementary_Data2.xlsx-24_selected_GeneSets_Fig_5a-Unnamed_74
Caption: run the final BubbleMap analysis, we used a total of 24 selected gene sets (**Supplementary Data 2**)

Genes (12): AP3B1 APOBR CCL20 COX6B1 DNAJC1 HLA-B MAPK1 MARCHF1 NFIL3 NOD2 PSMF1 RPS6
Column: EMS117977-supplement-Supplementary_Data2.xlsx-24_selected_GeneSets_Fig_5a-Unnamed_75
Caption: run the final BubbleMap analysis, we used a total of 24 selected gene sets (**Supplementary Data 2**)

Genes (12): AMIGO1 APOE ASH1L ATF2 ATP5F1C B2M IRF3 PSMA2 PSMD6 SERPINE1 SOCS3 TNFAIP3
Column: EMS117977-supplement-Supplementary_Data2.xlsx-24_selected_GeneSets_Fig_5a-Unnamed_76
Caption: run the final BubbleMap analysis, we used a total of 24 selected gene sets (**Supplementary Data 2**)

Genes (11): CDHR3 CXCL11 CYBA IFNA16 IKBKG JAK2 MRC2 NOS2 RIN2 TMEM161B TRIB1
Column: EMS117977-supplement-Supplementary_Data2.xlsx-24_selected_GeneSets_Fig_5a-Unnamed_77
Caption: run the final BubbleMap analysis, we used a total of 24 selected gene sets (**Supplementary Data 2**)

Genes (11): ATP6V1F C1QL1 CCL23 CXCL3 HLA-DMA IFNA8 IFNL2 JUND MAPK8 PDIA3 TIPARP
Column: EMS117977-supplement-Supplementary_Data2.xlsx-24_selected_GeneSets_Fig_5a-Unnamed_78
Caption: run the final BubbleMap analysis, we used a total of 24 selected gene sets (**Supplementary Data 2**)

Genes (10): CBX2 COX7B2 HLA-A IFNB1 IRF6 KCMF1 PARP12 PSME3 RELA TACSTD2
Column: EMS117977-supplement-Supplementary_Data2.xlsx-24_selected_GeneSets_Fig_5a-Unnamed_79
Caption: run the final BubbleMap analysis, we used a total of 24 selected gene sets (**Supplementary Data 2**)

Genes (12): APOLD1 ATP6V0A2 BIRC2 CD36 GADD45B GPA33 HLA-B IFNAR1 IL12RB1 PML PTPRC TNFAIP6
Column: EMS117977-supplement-Supplementary_Data2.xlsx-24_selected_GeneSets_Fig_5a-Unnamed_80
Caption: run the final BubbleMap analysis, we used a total of 24 selected gene sets (**Supplementary Data 2**)

Genes (11): AQP3 CXCL6 DYNC2LI1 IFNAR2 IL17RB IL7R KCNH3 PCDHB6 RNF24 TRIM26 UQCRB
Column: EMS117977-supplement-Supplementary_Data2.xlsx-24_selected_GeneSets_Fig_5a-Unnamed_81
Caption: run the final BubbleMap analysis, we used a total of 24 selected gene sets (**Supplementary Data 2**)

Genes (12): ANTXR1 ARHGAP22 ASS1 ATP6V0D1 IL1B LITAF MED1 MMP3 NRXN1 RAB32 TICAM2 VCAM1
Column: EMS117977-supplement-Supplementary_Data2.xlsx-24_selected_GeneSets_Fig_5a-Unnamed_82
Caption: run the final BubbleMap analysis, we used a total of 24 selected gene sets (**Supplementary Data 2**)

Genes (12): ABHD8 ARHGAP26 CD1D CD274 CD44 COX6A2 DRAM1 IL1B IL4I1 LONP1 PCDHB8 TNFAIP6
Column: EMS117977-supplement-Supplementary_Data2.xlsx-24_selected_GeneSets_Fig_5a-Unnamed_83
Caption: run the final BubbleMap analysis, we used a total of 24 selected gene sets (**Supplementary Data 2**)

Genes (12): ARHGAP28 CCL13 CD44 CIITA CLDN22 COX6A1 CTHRC1 CXCL5 DYNC1I2 IRAK1 IRGM PPP3CC
Column: EMS117977-supplement-Supplementary_Data2.xlsx-24_selected_GeneSets_Fig_5a-Unnamed_84
Caption: run the final BubbleMap analysis, we used a total of 24 selected gene sets (**Supplementary Data 2**)

Genes (10): ARHGAP31 CD40 EOMES FCGRT FUT7 INHBA NAMPT OAS2 OAT UQCRH
Column: EMS117977-supplement-Supplementary_Data2.xlsx-24_selected_GeneSets_Fig_5a-Unnamed_85
Caption: run the final BubbleMap analysis, we used a total of 24 selected gene sets (**Supplementary Data 2**)

Genes (10): ARHGAP42 HLA-DOA HSD3B7 MRC1 PIK3R3 PIP5K1C PLAU SELP SUN2 UQCRFS1
Column: EMS117977-supplement-Supplementary_Data2.xlsx-24_selected_GeneSets_Fig_5a-Unnamed_86
Caption: run the final BubbleMap analysis, we used a total of 24 selected gene sets (**Supplementary Data 2**)

Genes (11): ACOD1 ADGRD1 ARHGEF17 GPR18 KLRK1 MYC SH3GL2 TBK1 TGFB1 UQCRC2 ZBTB11
Column: EMS117977-supplement-Supplementary_Data2.xlsx-24_selected_GeneSets_Fig_5a-Unnamed_87
Caption: run the final BubbleMap analysis, we used a total of 24 selected gene sets (**Supplementary Data 2**)

Genes (10): ARHGEF2 CCL4 EREG FPR1 PCDH18 PIK3CA PSMB3 TNFRSF9 UQCRC1 ZBTB9
Column: EMS117977-supplement-Supplementary_Data2.xlsx-24_selected_GeneSets_Fig_5a-Unnamed_88
Caption: run the final BubbleMap analysis, we used a total of 24 selected gene sets (**Supplementary Data 2**)

Genes (11): ARHGEF25 CCL22 CXCL2 CXCL9 GNG12 HELZ2 IGSF5 NDUFB3 SGK1 TAP1 ULBP1
Column: EMS117977-supplement-Supplementary_Data2.xlsx-24_selected_GeneSets_Fig_5a-Unnamed_89
Caption: run the final BubbleMap analysis, we used a total of 24 selected gene sets (**Supplementary Data 2**)

Genes (11): ARHGEF40 CXCL9 GPR33 HSPB1 NCAM1 NDUFB1 PIK3CB PSMD8 PSME2 RPS6KA2 TNIP1
Column: EMS117977-supplement-Supplementary_Data2.xlsx-24_selected_GeneSets_Fig_5a-Unnamed_90
Caption: run the final BubbleMap analysis, we used a total of 24 selected gene sets (**Supplementary Data 2**)

Genes (12): ARL4C EHF GRAMD2B KDM5D LTA NAMPT NDUFB2 PAK4 PIK3CD SERPING1 TLR3 VEZT
Column: EMS117977-supplement-Supplementary_Data2.xlsx-24_selected_GeneSets_Fig_5a-Unnamed_91
Caption: run the final BubbleMap analysis, we used a total of 24 selected gene sets (**Supplementary Data 2**)

Genes (11): ARMCX4 CCL5 CXCL6 FOSL2 HLA-A HLA-DMA MAP3K8 NDUFA10 PIK3CB TLR3 ZRANB1
Column: EMS117977-supplement-Supplementary_Data2.xlsx-24_selected_GeneSets_Fig_5a-Unnamed_92
Caption: run the final BubbleMap analysis, we used a total of 24 selected gene sets (**Supplementary Data 2**)

Genes (11): AP1M1 ARPIN CCL2 EIF2AK4 GBP6 MARCKSL1 NDUFAB1 PNRC1 RNF31 SEC14L2 TLR4
Column: EMS117977-supplement-Supplementary_Data2.xlsx-24_selected_GeneSets_Fig_5a-Unnamed_93
Caption: run the final BubbleMap analysis, we used a total of 24 selected gene sets (**Supplementary Data 2**)

Genes (10): AQP4 ARSB ATP6V0E2 AZI2 DYNC1I1 ID2 PCSK2 PHLDA1 SOD2 TAB1
Column: EMS117977-supplement-Supplementary_Data2.xlsx-24_selected_GeneSets_Fig_5a-Unnamed_94
Caption: run the final BubbleMap analysis, we used a total of 24 selected gene sets (**Supplementary Data 2**)

Genes (9): BST2 CD69 G3BP1 MT-ND6 RELB TLR1 TRAF6 TRIM25 ZNF800
Column: EMS117977-supplement-Supplementary_Data2.xlsx-24_selected_GeneSets_Fig_5a-Unnamed_95
Caption: run the final BubbleMap analysis, we used a total of 24 selected gene sets (**Supplementary Data 2**)

Genes (11): AP1S1 ASAP1 FOS GBP2 IL7R LAP3 MLLT3 NDUFA9 PHF13 PTPN2 STAT6
Column: EMS117977-supplement-Supplementary_Data2.xlsx-24_selected_GeneSets_Fig_5a-Unnamed_96
Caption: run the final BubbleMap analysis, we used a total of 24 selected gene sets (**Supplementary Data 2**)

Genes (10): ASAP2 B2M CFAP69 EFNA1 HLA-DPB1 MT-ND5 ORM1 PCDHA3 PSMA3 TLR2
Column: EMS117977-supplement-Supplementary_Data2.xlsx-24_selected_GeneSets_Fig_5a-Unnamed_97
Caption: run the final BubbleMap analysis, we used a total of 24 selected gene sets (**Supplementary Data 2**)

Genes (11): AP2A1 ASB2 CISH CYLD IRF5 JUP NAMPT NDUFA7 PHLDA2 RNF213 UBD
Column: EMS117977-supplement-Supplementary_Data2.xlsx-24_selected_GeneSets_Fig_5a-Unnamed_98
Caption: run the final BubbleMap analysis, we used a total of 24 selected gene sets (**Supplementary Data 2**)

Genes (12): ASGR2 CD74 DCTN1 HCK HLA-DRA NDUFA8 NFKBID NGLY1 PELI1 PFKFB3 PIK3CG ZFP36L2
Column: EMS117977-supplement-Supplementary_Data2.xlsx-24_selected_GeneSets_Fig_5a-Unnamed_99
Caption: run the final BubbleMap analysis, we used a total of 24 selected gene sets (**Supplementary Data 2**)

Genes (12): ATF3 CCL5 CFB GPHN HELZ2 HLA-B IL6 MEFV NFKBIZ PIK3CG TRAK2 UQCR11
Column: EMS117977-supplement-Supplementary_Data2.xlsx-24_selected_GeneSets_Fig_5a-Unnamed_100
Caption: run the final BubbleMap analysis, we used a total of 24 selected gene sets (**Supplementary Data 2**)

Genes (11): ATG9B CALCOCO1 CD86 FCGR1A HERC6 NDUFA6 NLRC5 PIK3R1 PLA2G2D VEZF1 YRDC
Column: EMS117977-supplement-Supplementary_Data2.xlsx-24_selected_GeneSets_Fig_5a-Unnamed_101
Caption: run the final BubbleMap analysis, we used a total of 24 selected gene sets (**Supplementary Data 2**)

Genes (12): ATP11A BCL3 CD58 CD8A HSD11B1 IFNGR2 ING3 IRF7 NDUFV3 NOD1 PRKDC TXNIP
Column: EMS117977-supplement-Supplementary_Data2.xlsx-24_selected_GeneSets_Fig_5a-Unnamed_102
Caption: run the final BubbleMap analysis, we used a total of 24 selected gene sets (**Supplementary Data 2**)

Genes (12): ATP6V1E2 ATP8B4 BLOC1S4 CCL1 HLA-DQA1 HSH2D NR4A3 PIK3R2 RAET1E SQSTM1 TCEA2 TIMM50
Column: EMS117977-supplement-Supplementary_Data2.xlsx-24_selected_GeneSets_Fig_5a-Unnamed_103
Caption: run the final BubbleMap analysis, we used a total of 24 selected gene sets (**Supplementary Data 2**)

Genes (9): AP2A2 AUNIP BTG3 CALCOCO2 ETV6 GCH1 MT-ND4 RAG2 TPR
Column: EMS117977-supplement-Supplementary_Data2.xlsx-24_selected_GeneSets_Fig_5a-Unnamed_104
Caption: run the final BubbleMap analysis, we used a total of 24 selected gene sets (**Supplementary Data 2**)

Genes (10): AVPI1 BLZF1 GADD45B IFNA17 LGALS9 MT-ND4L NRROS PNP RFTN1 TLX1
Column: EMS117977-supplement-Supplementary_Data2.xlsx-24_selected_GeneSets_Fig_5a-Unnamed_105
Caption: run the final BubbleMap analysis, we used a total of 24 selected gene sets (**Supplementary Data 2**)

Genes (8): CCL7 COL14A1 FLRT1 IRF1 KIF23 KYNU P4HA1 RELB
Column: EMS117977-supplement-Supplementary_Data2.xlsx-24_selected_GeneSets_Fig_5a-Unnamed_106
Caption: run the final BubbleMap analysis, we used a total of 24 selected gene sets (**Supplementary Data 2**)

Genes (9): DYNLL2 G0S2 GPBP1 IL15 MT-ND2 PCGF5 PTPN6 SHFL TREML2
Column: EMS117977-supplement-Supplementary_Data2.xlsx-24_selected_GeneSets_Fig_5a-Unnamed_107
Caption: run the final BubbleMap analysis, we used a total of 24 selected gene sets (**Supplementary Data 2**)

Genes (10): AXIN2 BTG1 CCL25 CLDN16 COX6B2 HLA-DQB1 IL1RN JARID2 PDE7B SPPL2A
Column: EMS117977-supplement-Supplementary_Data2.xlsx-24_selected_GeneSets_Fig_5a-Unnamed_108
Caption: run the final BubbleMap analysis, we used a total of 24 selected gene sets (**Supplementary Data 2**)

Genes (10): B3GALT1 IL4R MAP3K8 MCL1 NLK PFKP PPA1 SEC31A SHC1 TRIM34
Column: EMS117977-supplement-Supplementary_Data2.xlsx-24_selected_GeneSets_Fig_5a-Unnamed_109
Caption: run the final BubbleMap analysis, we used a total of 24 selected gene sets (**Supplementary Data 2**)

Genes (10): AP1S2 AZIN1 B4GALNT2 CDH5 IL1RAP MT-ND3 PHKA2 PNPT1 STAR VEGFA
Column: EMS117977-supplement-Supplementary_Data2.xlsx-24_selected_GeneSets_Fig_5a-Unnamed_110
Caption: run the final BubbleMap analysis, we used a total of 24 selected gene sets (**Supplementary Data 2**)

Genes (9): ALCAM B4GALNT4 COX4I2 DHX58 HLA-F MAP2K3 PKIB RAET1L VEZF1
Column: EMS117977-supplement-Supplementary_Data2.xlsx-24_selected_GeneSets_Fig_5a-Unnamed_111
Caption: run the final BubbleMap analysis, we used a total of 24 selected gene sets (**Supplementary Data 2**)

Genes (11): ABCB4 B4GALT4 BIRC3 BTG1 CDKN1A IFI27 MT-ND1 PLIN2 RAC2 RAVER1 STAT1
Column: EMS117977-supplement-Supplementary_Data2.xlsx-24_selected_GeneSets_Fig_5a-Unnamed_112
Caption: run the final BubbleMap analysis, we used a total of 24 selected gene sets (**Supplementary Data 2**)

Genes (9): ATP5MG B4GALT6 CASP8 CCN1 GLCE IRF5 P2RY10 PCDH20 RAB33A
Column: EMS117977-supplement-Supplementary_Data2.xlsx-24_selected_GeneSets_Fig_5a-Unnamed_113
Caption: run the final BubbleMap analysis, we used a total of 24 selected gene sets (**Supplementary Data 2**)

Genes (11): ATP6V0E1 BANK1 IFI30 IFI35 IRF7 PSTPIP2 RPS6KA4 S100G SLC11A1 TANK TENM2
Column: EMS117977-supplement-Supplementary_Data2.xlsx-24_selected_GeneSets_Fig_5a-Unnamed_114
Caption: run the final BubbleMap analysis, we used a total of 24 selected gene sets (**Supplementary Data 2**)

Genes (11): BATF3 BNC2 CASKIN2 CCL2 IFI44 IFIT2 MT2A NDUFA11 PSMD12 RAB29 SLA2
Column: EMS117977-supplement-Supplementary_Data2.xlsx-24_selected_GeneSets_Fig_5a-Unnamed_115
Caption: run the final BubbleMap analysis, we used a total of 24 selected gene sets (**Supplementary Data 2**)

Genes (11): BBS9 CCL3L3 FGL2 HLA-DOB IFIH1 IL18 NAP1L4 NDUFB10 PCDHA9 RASGEF1B ZBTB5
Column: EMS117977-supplement-Supplementary_Data2.xlsx-24_selected_GeneSets_Fig_5a-Unnamed_116
Caption: run the final BubbleMap analysis, we used a total of 24 selected gene sets (**Supplementary Data 2**)

Genes (10): CASP7 CLDN3 CLTC HLA-DPA1 IFIT1 MED21 NDUFS8 RBBP8 TUBB2A ZMYND15
Column: EMS117977-supplement-Supplementary_Data2.xlsx-24_selected_GeneSets_Fig_5a-Unnamed_117
Caption: run the final BubbleMap analysis, we used a total of 24 selected gene sets (**Supplementary Data 2**)

Genes (10): FGG HLA-DRB5 IFIT2 IRF1 ITGA4 LGMN NDUFC1 RBL1 SECTM1 TJAP1
Column: EMS117977-supplement-Supplementary_Data2.xlsx-24_selected_GeneSets_Fig_5a-Unnamed_118
Caption: run the final BubbleMap analysis, we used a total of 24 selected gene sets (**Supplementary Data 2**)

Genes (11): BCL2L14 FOS HLA-DMB IFI30 IFIT3 IL15RA JMJD6 LIX1L NDUFC2 REEP3 UTP20
Column: EMS117977-supplement-Supplementary_Data2.xlsx-24_selected_GeneSets_Fig_5a-Unnamed_119
Caption: run the final BubbleMap analysis, we used a total of 24 selected gene sets (**Supplementary Data 2**)

Genes (11): AMIGO2 BCL6 CCL3L1 CD40 GABRB1 IFITM3 ITGAV NCK1 NDUFS1 OLR1 RNF19B
Column: EMS117977-supplement-Supplementary_Data2.xlsx-24_selected_GeneSets_Fig_5a-Unnamed_120
Caption: run the final BubbleMap analysis, we used a total of 24 selected gene sets (**Supplementary Data 2**)

Genes (11): ATG5 BCO2 CCL21 IRF7 MMP9 NDUFV2 PRPS1L1 RHOB SAMHD1 TIGIT TRAFD1
Column: EMS117977-supplement-Supplementary_Data2.xlsx-24_selected_GeneSets_Fig_5a-Unnamed_121
Caption: run the final BubbleMap analysis, we used a total of 24 selected gene sets (**Supplementary Data 2**)

Genes (10): AREG BEST1 DYNC2H1 FGF17 HLA-DRB1 ISG15 NDUFB6 PCDHB13 RNF4 TRIM62
Column: EMS117977-supplement-Supplementary_Data2.xlsx-24_selected_GeneSets_Fig_5a-Unnamed_122
Caption: run the final BubbleMap analysis, we used a total of 24 selected gene sets (**Supplementary Data 2**)

Genes (10): BHLHE22 CCL5 CTDNEP1 GBP6 ISG20 LRP6 NDUFS4 NINJ1 PSMD1 SERPINB9
Column: EMS117977-supplement-Supplementary_Data2.xlsx-24_selected_GeneSets_Fig_5a-Unnamed_123
Caption: run the final BubbleMap analysis, we used a total of 24 selected gene sets (**Supplementary Data 2**)

Genes (11): BICDL2 CCL20 ITGB5 JDP2 KDR LCP2 NDUFB7 SERPINI1 TNFSF15 VCAM1 ZBTB10
Column: EMS117977-supplement-Supplementary_Data2.xlsx-24_selected_GeneSets_Fig_5a-Unnamed_124
Caption: run the final BubbleMap analysis, we used a total of 24 selected gene sets (**Supplementary Data 2**)

Genes (9): BMP1 ETS1 HLA-G IL13 KIF3A NDUFV1 PLPP3 SLC15A3 TNR
Column: EMS117977-supplement-Supplementary_Data2.xlsx-24_selected_GeneSets_Fig_5a-Unnamed_125
Caption: run the final BubbleMap analysis, we used a total of 24 selected gene sets (**Supplementary Data 2**)

Genes (10): BMP2 CRISP2 EIF5A HLA-DQB2 KLC1 KLF4 LAT MT2A NDUFB8 RIMOC1
Column: EMS117977-supplement-Supplementary_Data2.xlsx-24_selected_GeneSets_Fig_5a-Unnamed_126
Caption: run the final BubbleMap analysis, we used a total of 24 selected gene sets (**Supplementary Data 2**)

Genes (9): CLCN7 CXCL11 DCTN5 LGALS3BP NDUFS6 PCDHAC2 RIPK1 SLC30A8 SPRED1
Column: EMS117977-supplement-Supplementary_Data2.xlsx-24_selected_GeneSets_Fig_5a-Unnamed_127
Caption: run the final BubbleMap analysis, we used a total of 24 selected gene sets (**Supplementary Data 2**)

Genes (11): BRSK1 CLSTN1 IFNG KLRK1 LGALS9 MAP2K4 MOB3C NDUFB9 PSMB8 SAT1 STAT1
Column: EMS117977-supplement-Supplementary_Data2.xlsx-24_selected_GeneSets_Fig_5a-Unnamed_128
Caption: run the final BubbleMap analysis, we used a total of 24 selected gene sets (**Supplementary Data 2**)

Genes (10): BTN3A1 CLIC4 CSF1 HLA-DQA1 ICAM1 LPXN NDUFS5 STX16 TNFSF18 UPP1
Column: EMS117977-supplement-Supplementary_Data2.xlsx-24_selected_GeneSets_Fig_5a-Unnamed_129
Caption: run the final BubbleMap analysis, we used a total of 24 selected gene sets (**Supplementary Data 2**)

Genes (9): CCL17 CLBA1 CXCL10 GPR183 LRP8 NDUFS2 PSMB2 PSME4 VCL
Column: EMS117977-supplement-Supplementary_Data2.xlsx-24_selected_GeneSets_Fig_5a-Unnamed_130
Caption: run the final BubbleMap analysis, we used a total of 24 selected gene sets (**Supplementary Data 2**)

Genes (10): CLSTN2 HFE LY6S NDUFB4 PMEPA1 PSMA6 RNF146 TDRD7 TGIF1 TRIM47
Column: EMS117977-supplement-Supplementary_Data2.xlsx-24_selected_GeneSets_Fig_5a-Unnamed_131
Caption: run the final BubbleMap analysis, we used a total of 24 selected gene sets (**Supplementary Data 2**)

Genes (10): ASTN1 ATOH1 CABP4 CALR CX3CL1 HIF1A LYST NDUFS3 NFKBID PTPRE
Column: EMS117977-supplement-Supplementary_Data2.xlsx-24_selected_GeneSets_Fig_5a-Unnamed_132
Caption: run the final BubbleMap analysis, we used a total of 24 selected gene sets (**Supplementary Data 2**)

Genes (11): APPL1 CADM3 CDH18 EIF4E3 GATA4 IRF2 MAP2K1 NDUFB5 SEC24B TJP1 TLR2
Column: EMS117977-supplement-Supplementary_Data2.xlsx-24_selected_GeneSets_Fig_5a-Unnamed_133
Caption: run the final BubbleMap analysis, we used a total of 24 selected gene sets (**Supplementary Data 2**)

Genes (11): ABCB1 ACKR3 CAPNS2 CCL8 CSF3 CYC1 MOV10 RAP2B RRAS TMEM106A VAMP8
Column: EMS117977-supplement-Supplementary_Data2.xlsx-24_selected_GeneSets_Fig_5a-Unnamed_134
Caption: run the final BubbleMap analysis, we used a total of 24 selected gene sets (**Supplementary Data 2**)

Genes (9): COX11 KLF10 PFKP PTPRU RAB8B S1PR2 TAF7 TMEM140 WNT5A
Column: EMS117977-supplement-Supplementary_Data2.xlsx-24_selected_GeneSets_Fig_5a-Unnamed_135
Caption: run the final BubbleMap analysis, we used a total of 24 selected gene sets (**Supplementary Data 2**)

Genes (10): CARD10 CD38 COX15 EBI3 MARCKS PCDH19 RAB3B SRRM2 TMEM67 TRIM25
Column: EMS117977-supplement-Supplementary_Data2.xlsx-24_selected_GeneSets_Fig_5a-Unnamed_136
Caption: run the final BubbleMap analysis, we used a total of 24 selected gene sets (**Supplementary Data 2**)

Genes (10): ADGRV1 CARD9 FBXO34 GAPDH IL1A KIF11 LAMB3 MTHFR TNFSF10 ZBP1
Column: EMS117977-supplement-Supplementary_Data2.xlsx-24_selected_GeneSets_Fig_5a-Unnamed_137
Caption: run the final BubbleMap analysis, we used a total of 24 selected gene sets (**Supplementary Data 2**)

Genes (10): BANK1 CARMIL3 CD1A CEBPB FAT3 IFNGR1 MX1 RBMS1 SNN TNFSF9
Column: EMS117977-supplement-Supplementary_Data2.xlsx-24_selected_GeneSets_Fig_5a-Unnamed_138
Caption: run the final BubbleMap analysis, we used a total of 24 selected gene sets (**Supplementary Data 2**)

Genes (10): ANKFN1 CADM2 CASK CCDC157 CCL4L2 MX2 SPTBN2 TOM1L2 TOR1B TRIP10
Column: EMS117977-supplement-Supplementary_Data2.xlsx-24_selected_GeneSets_Fig_5a-Unnamed_139
Caption: run the final BubbleMap analysis, we used a total of 24 selected gene sets (**Supplementary Data 2**)

Genes (10): CASR F2R F2RL1 IFITM2 MXD1 NPHP1 PSMB7 RBCK1 SH2B3 TRAF1
Column: EMS117977-supplement-Supplementary_Data2.xlsx-24_selected_GeneSets_Fig_5a-Unnamed_140
Caption: run the final BubbleMap analysis, we used a total of 24 selected gene sets (**Supplementary Data 2**)

Genes (10): CASS4 CCSER2 HLA-DQA2 IL27 KIRREL1 KLF9 NMI PDE4B RAB4A TREML2
Column: EMS117977-supplement-Supplementary_Data2.xlsx-24_selected_GeneSets_Fig_5a-Unnamed_141
Caption: run the final BubbleMap analysis, we used a total of 24 selected gene sets (**Supplementary Data 2**)

Genes (9): AP1S3 CASTOR1 FAT4 HBP1 HLA-DRB4 LDLR MVP NMRAL1 RELB
Column: EMS117977-supplement-Supplementary_Data2.xlsx-24_selected_GeneSets_Fig_5a-Unnamed_142
Caption: run the final BubbleMap analysis, we used a total of 24 selected gene sets (**Supplementary Data 2**)

Genes (9): AP1G1 CBR3 DOCK2 HERC6 IL7 NUFIP2 RPL13A TGIF1 TRIM34
Column: EMS117977-supplement-Supplementary_Data2.xlsx-24_selected_GeneSets_Fig_5a-Unnamed_143
Caption: run the final BubbleMap analysis, we used a total of 24 selected gene sets (**Supplementary Data 2**)

Genes (9): BPGM CCDC112 CTSH NFKB2 NT5C3A PCDHGB7 RNF19B TRIM38 TUBA8
Column: EMS117977-supplement-Supplementary_Data2.xlsx-24_selected_GeneSets_Fig_5a-Unnamed_144
Caption: run the final BubbleMap analysis, we used a total of 24 selected gene sets (**Supplementary Data 2**)

Genes (9): CCDC141 CMTR1 DRAM1 HLA-C HLA-DRB3 HMGB2 IGDCC3 IL2 ZC3H12C
Column: EMS117977-supplement-Supplementary_Data2.xlsx-24_selected_GeneSets_Fig_5a-Unnamed_145
Caption: run the final BubbleMap analysis, we used a total of 24 selected gene sets (**Supplementary Data 2**)

Genes (8): ACTN1 ADCY10 AUTS2 B4GALT1 CCDC192 CLDN19 RAB6A ZUP1
Column: EMS117977-supplement-Supplementary_Data2.xlsx-24_selected_GeneSets_Fig_5a-Unnamed_146
Caption: run the final BubbleMap analysis, we used a total of 24 selected gene sets (**Supplementary Data 2**)

Genes (8): B2M CCDC8 DCLK1 DNAJB4 NFKBIE OAS2 OSBPL1A PCDHGA9
Column: EMS117977-supplement-Supplementary_Data2.xlsx-24_selected_GeneSets_Fig_5a-Unnamed_147
Caption: run the final BubbleMap analysis, we used a total of 24 selected gene sets (**Supplementary Data 2**)

Genes (8): ACTN3 AP1M2 CCL2 CSF2 NUBPL OAS3 PCDHAC1 RIPK2
Column: EMS117977-supplement-Supplementary_Data2.xlsx-24_selected_GeneSets_Fig_5a-Unnamed_148
Caption: run the final BubbleMap analysis, we used a total of 24 selected gene sets (**Supplementary Data 2**)

Genes (8): CCL22 CD69 DYNC1H1 FYRD1 HCST OASL PDE4B RIC8A
Column: EMS117977-supplement-Supplementary_Data2.xlsx-24_selected_GeneSets_Fig_5a-Unnamed_149
Caption: run the final BubbleMap analysis, we used a total of 24 selected gene sets (**Supplementary Data 2**)

Genes (7): CCL5 GDPD5 ITGB1 MYD88 PSMA4 PSMC3 SNN
Column: EMS117977-supplement-Supplementary_Data2.xlsx-24_selected_GeneSets_Fig_5a-Unnamed_150
Caption: run the final BubbleMap analysis, we used a total of 24 selected gene sets (**Supplementary Data 2**)

Genes (7): BMP2K OGFR PLEK PSMA2 PSMD10 SCRIB TIMM23
Column: EMS117977-supplement-Supplementary_Data2.xlsx-24_selected_GeneSets_Fig_5a-Unnamed_151
Caption: run the final BubbleMap analysis, we used a total of 24 selected gene sets (**Supplementary Data 2**)

Genes (7): CCR1 CPD DPP4 FUS PIM1 PSMD5 STAT5A
Column: EMS117977-supplement-Supplementary_Data2.xlsx-24_selected_GeneSets_Fig_5a-Unnamed_152
Caption: run the final BubbleMap analysis, we used a total of 24 selected gene sets (**Supplementary Data 2**)

Genes (8): AP1B1 ATG5 CCR7 DENND5A IQGAP2 NOD1 PARP10 SPTB
Column: EMS117977-supplement-Supplementary_Data2.xlsx-24_selected_GeneSets_Fig_5a-Unnamed_153
Caption: run the final BubbleMap analysis, we used a total of 24 selected gene sets (**Supplementary Data 2**)

Genes (8): ASCL3 CCND1 CCRL2 CFH HLA-E PARP11 PCDHA5 SPATA2
Column: EMS117977-supplement-Supplementary_Data2.xlsx-24_selected_GeneSets_Fig_5a-Unnamed_154
Caption: run the final BubbleMap analysis, we used a total of 24 selected gene sets (**Supplementary Data 2**)

Genes (8): CCSER1 CLEC4D KCNE4 PARP12 PSME1 RIGI SOX5 TAPBP
Column: EMS117977-supplement-Supplementary_Data2.xlsx-24_selected_GeneSets_Fig_5a-Unnamed_155
Caption: run the final BubbleMap analysis, we used a total of 24 selected gene sets (**Supplementary Data 2**)

Genes (8): CD14 FAT1 MAP4K2 NDST1 PARP14 SEC24A SLC25A28 SPHK1
Column: EMS117977-supplement-Supplementary_Data2.xlsx-24_selected_GeneSets_Fig_5a-Unnamed_156
Caption: run the final BubbleMap analysis, we used a total of 24 selected gene sets (**Supplementary Data 2**)

Genes (8): ABCB5 CD164L2 CD80 CXCL3 ITGB4 PARP9 PCDH11X PTPN1
Column: EMS117977-supplement-Supplementary_Data2.xlsx-24_selected_GeneSets_Fig_5a-Unnamed_157
Caption: run the final BubbleMap analysis, we used a total of 24 selected gene sets (**Supplementary Data 2**)

Genes (8): CCL5 CD19 CDK6 KIF2C PCYT1A TNFAIP3 TNFAIP8 ZNF827
Column: EMS117977-supplement-Supplementary_Data2.xlsx-24_selected_GeneSets_Fig_5a-Unnamed_158
Caption: run the final BubbleMap analysis, we used a total of 24 selected gene sets (**Supplementary Data 2**)

Genes (8): CCNL1 CD200R1L DCAF12 GREM1 IFNE KIF4A PGAM2 SSPN
Column: EMS117977-supplement-Supplementary_Data2.xlsx-24_selected_GeneSets_Fig_5a-Unnamed_159
Caption: run the final BubbleMap analysis, we used a total of 24 selected gene sets (**Supplementary Data 2**)

Genes (8): CD207 DYNC1LI2 EPCAM FUT4 NFKB1 NUP93 PGAP2 SESN2
Column: EMS117977-supplement-Supplementary_Data2.xlsx-24_selected_GeneSets_Fig_5a-Unnamed_160
Caption: run the final BubbleMap analysis, we used a total of 24 selected gene sets (**Supplementary Data 2**)

Genes (6): CCRL2 CYP26B1 KCNS3 KIF18A MTHFD2 TXNL1
Column: EMS117977-supplement-Supplementary_Data2.xlsx-24_selected_GeneSets_Fig_5a-Unnamed_161
Caption: run the final BubbleMap analysis, we used a total of 24 selected gene sets (**Supplementary Data 2**)

Genes (6): CDKN1A CLDN10 MCOLN2 PSMB6 SPSB1 UBE2D3
Column: EMS117977-supplement-Supplementary_Data2.xlsx-24_selected_GeneSets_Fig_5a-Unnamed_162
Caption: run the final BubbleMap analysis, we used a total of 24 selected gene sets (**Supplementary Data 2**)

Genes (7): CD226 IRF4 KIF4B RORA TSC22D1 TTC5 ZNF821
Column: EMS117977-supplement-Supplementary_Data2.xlsx-24_selected_GeneSets_Fig_5a-Unnamed_163
Caption: run the final BubbleMap analysis, we used a total of 24 selected gene sets (**Supplementary Data 2**)

Genes (7): ARPC2 B4GALT5 CD274 ELF2 FUT7 KIFAP3 NFKB1
Column: EMS117977-supplement-Supplementary_Data2.xlsx-24_selected_GeneSets_Fig_5a-Unnamed_164
Caption: run the final BubbleMap analysis, we used a total of 24 selected gene sets (**Supplementary Data 2**)

Genes (8): BATF2 CD300E EGF ERAP2 INTS15 PKIB RUNX2 SIK1
Column: EMS117977-supplement-Supplementary_Data2.xlsx-24_selected_GeneSets_Fig_5a-Unnamed_165
Caption: run the final BubbleMap analysis, we used a total of 24 selected gene sets (**Supplementary Data 2**)

Genes (8): BMF CCL19 CD300LB CLCF1 HLA-B MTMR12 PML PSMD7
Column: EMS117977-supplement-Supplementary_Data2.xlsx-24_selected_GeneSets_Fig_5a-Unnamed_166
Caption: run the final BubbleMap analysis, we used a total of 24 selected gene sets (**Supplementary Data 2**)

Genes (8): ADORA2B CD300LG CD7 LATS2 LNPEP NFE2L2 PNP TRAF4
Column: EMS117977-supplement-Supplementary_Data2.xlsx-24_selected_GeneSets_Fig_5a-Unnamed_167
Caption: run the final BubbleMap analysis, we used a total of 24 selected gene sets (**Supplementary Data 2**)

Genes (8): CD302 FOSB HSPA1L IRF5 ITGB7 KIF5A PPM1K SLC6A12
Column: EMS117977-supplement-Supplementary_Data2.xlsx-24_selected_GeneSets_Fig_5a-Unnamed_168
Caption: run the final BubbleMap analysis, we used a total of 24 selected gene sets (**Supplementary Data 2**)

Genes (8): BFSP1 CD40 KIT PER1 PPP1R2 RAB27A SLAMF7 TRIM33
Column: EMS117977-supplement-Supplementary_Data2.xlsx-24_selected_GeneSets_Fig_5a-Unnamed_169
Caption: run the final BubbleMap analysis, we used a total of 24 selected gene sets (**Supplementary Data 2**)

Genes (8): CD6 IL23A ISOC1 NFAT5 NTN1 PRKCD PSMA5 PTPN12
Column: EMS117977-supplement-Supplementary_Data2.xlsx-24_selected_GeneSets_Fig_5a-Unnamed_170
Caption: run the final BubbleMap analysis, we used a total of 24 selected gene sets (**Supplementary Data 2**)

Genes (8): ATP2B1 CD44 CD70 IPO7 KIF26A P2RY14 PRKCG UACA
Column: EMS117977-supplement-Supplementary_Data2.xlsx-24_selected_GeneSets_Fig_5a-Unnamed_171
Caption: run the final BubbleMap analysis, we used a total of 24 selected gene sets (**Supplementary Data 2**)

Genes (8): CD80 IL12B INPP5E KIF15 LCK PRRG4 SALL1 STAT3
Column: EMS117977-supplement-Supplementary_Data2.xlsx-24_selected_GeneSets_Fig_5a-Unnamed_172
Caption: run the final BubbleMap analysis, we used a total of 24 selected gene sets (**Supplementary Data 2**)

Paper: PMC7610367 (part 4 of 42)
